Paper: PMC6135805 (part 1 of 4)
Source: Rummagene, which extracts columns of genes from supplementary tables. Genes are given as human symbols even where the study used another organism, and not in the table's order.

Column: 41467_2018_5853_MOESM4_ESM.xlsx-556_targets-The_556_overlapping_protein_targets
Caption: were aligned, normalized, and analyzed with standard statistical methods. We found a total of **2**  Supplementary Data 1
Genes (44): ABI2, ABRA, ACO1, ACTB, ACTR2, ACTR3, ACVR2B, ADA, ADAM19, ADAM21, ADAMTSL4, ADK, AHCY, AHCYL1, AHNAK, AHR, ALDH6A1, ALDH7A1, ANK1, APOBEC3C, ARHGAP23, ARHGEF12, ARMC9, ARPC1B, ARPC2, ARPC3, ARPC5, ARRB2, ARX, ASS1, ATF3, ATG5, ATL3, ATP1B3, ATP5F1B, ATP5PB, B3GNT4, BAG3, BAK1, BCL2L1, BCL7A, BCR, BLK, GET3

Column: 41467_2018_5853_MOESM4_ESM.xlsx-556_targets-Unnamed_1
Caption: were aligned, normalized, and analyzed with standard statistical methods. We found a total of **2**  Supplementary Data 1
Genes (45): BLVRA, BMI1, BRCA1, BRD3, BTBD2, BZW1, BZW2, C3, C4A, CACYBP, CAPZA1, CAPZA2, CASK, CASP4, CBX4, CCND1, CCR5, CCT2, CCT5, CCT6A, CD46, CD63, CD9, CD99, CDC25B, CDK18, CDK5RAP3, CDKN1A, CEP170, CFL1, CFL2, CFP, CHAF1A, CIRBP, CKS2, CLEC2D, CLIC2, CLIP1, CLTCL1, COBL, COL14A1, CORO1A, ERG28, MYG1, ZNG1A

Column: 41467_2018_5853_MOESM4_ESM.xlsx-556_targets-Unnamed_2
Caption: were aligned, normalized, and analyzed with standard statistical methods. We found a total of **2**  Supplementary Data 1
Genes (45): COTL1, CRK, CRY2, CRYZ, CSNK1E, CSNK1G3, CTNNA1, CTSB, CXCL12, CXCR4, CYP2S1, DAAM1, DCK, DCLK2, DCP2, DCTN1, DDAH2, DDIT4, DDX24, DDX3Y, DECR1, DEXI, DHX30, DIAPH1, DISC1, DKK3, DLD, DLGAP5, DNAJB1, DNAJB9, DNAJC19, DNMT1, DPH2, DPYSL2, DUS3L, DUSP11, DUSP2, DUT, EED, EEF1D, EIF3H, EIF4E2, EIF4G2, EIF6, ELANE

Column: 41467_2018_5853_MOESM4_ESM.xlsx-556_targets-Unnamed_3
Caption: were aligned, normalized, and analyzed with standard statistical methods. We found a total of **2**  Supplementary Data 1
Genes (45): EMD, EPB41L1, EVI5L, EXOSC8, FAM114A1, FAM171B, FBP1, FBXO25, FBXW7, FCGRT, FECH, FEN1, FGFRL1, FKBP1A, FKBP2, FKBP4, FKBPL, FLNA, FMNL1, FOXO3, FUCA2, FYTTD1, G6PD, GABARAPL1, GADD45B, GAPDH, GBP1, GDI2, GLO1, GM2A, GPD1L, GPI, GSTO2, GSTP1, GTF3C6, GTPBP8, H1-10, HAT1, HAUS1, HAX1, HCK, HYCC1, MACROH2A1, RIPOR2, RTL8C

Column: 41467_2018_5853_MOESM4_ESM.xlsx-556_targets-Unnamed_4
Caption: were aligned, normalized, and analyzed with standard statistical methods. We found a total of **2**  Supplementary Data 1
Genes (45): H1-2, H1-4, H1-5, H2AC21, HDGF, HERC5, HEY2, HIF1A, HK1, HK2, HLA-DPA1, HLA-DRA, HLA-DRB1, HMBS, HMGA1, HMGB2, HNRNPA2B1, HNRNPA3, HSDL2, HSP90AA1, HSPB1, ICAM1, IER2, IGF1R, IKBKG, IL12RB1, IL16, ILK, INPPL1, INSR, IQGAP1, IRAK1, IRS2, ISY1, ITGA6, ITGA8, ITGAL, ITGB1, ITGB2, ITGB4, ITGB7, ITPA, JAG1, JPT1, JUN

Column: 41467_2018_5853_MOESM4_ESM.xlsx-556_targets-Unnamed_5
Caption: were aligned, normalized, and analyzed with standard statistical methods. We found a total of **2**  Supplementary Data 1
Genes (45): IRAG2, KCNC4, KCNE3, KCNH2, KIAA0930, KIAA1191, KIF1C, KLHDC3, KLHL36, KYNU, LAMA5, LAMP1, LARP7, LCN2, LCP1, LCP2, LCT, LDHA, LIMK1, LMNA, LMNB1, LRP5, LRRC28, LRRK1, LSP1, LTBP1, LTBP4, MAD1L1, MAD2L1, MAP1LC3B, MAP3K8, MAPK13, MARCHF8, MARCKS, MARCKSL1, MATN2, MCFD2, MCM2, MCM3, MCM5, MDK, MEPCE, METAP2, METRN, MID2

Column: 41467_2018_5853_MOESM4_ESM.xlsx-556_targets-Unnamed_6
Caption: were aligned, normalized, and analyzed with standard statistical methods. We found a total of **2**  Supplementary Data 1
Genes (44): MKNK1, MLLT3, MPO, MPZL1, MRPL1, MRPL10, MRPL13, MRPL22, MRPL24, MRPL27, MRPL37, MRPL47, MRPL48, MRPS2, MRPS27, MRPS35, MRPS7, MSN, MTCH2, MVK, MYD88, MYH9, MYO1C, MYO1G, MYO5C, MYO6, NACA, NAGK, NAMPT, NCAPD2, NCF1, NCKAP1, NCOA1, NDUFA9, NEDD1, NEDD4L, NFKBIA, NHP2, NIPSNAP3A, NMI, NOM1, NOP56, NPLOC4, NUCLEOLIN

Column: 41467_2018_5853_MOESM4_ESM.xlsx-556_targets-Unnamed_7
Caption: were aligned, normalized, and analyzed with standard statistical methods. We found a total of **2**  Supplementary Data 1
Genes (45): NPM1, NR1H2, NR3C1, NR4A1, NUP133, OAZ3, OLA1, OSBPL3, OSTF1, OXCT1, PABPC1, PAFAH1B3, PAIP2B, PANK2, PAPOLA, PARD3, PCBD1, PCDHGA5, PCGF5, PDCD5, PDE4DIP, PDLIM1, PDXK, PFDN1, PFDN4, PFKP, PFN1, PFN2, PGAM1, PGM2, PGM5, PHF5A, PIAS4, PINK1, PLD3, PLSCR1, PLTP, PNP, POLH, PPIA, PPM1E, PPP1R15A, PPP2R1B, PRCC, PRCP

Column: 41467_2018_5853_MOESM4_ESM.xlsx-556_targets-Unnamed_8
Caption: were aligned, normalized, and analyzed with standard statistical methods. We found a total of **2**  Supplementary Data 1
Genes (44): COP1, PRKACB, PRKCA, PRKCB, PRKCD, PRKD1, PRNP, PRTN3, PSMA1, PSMA2, PSMA4, PSMB8, PSMD4, PTEN, PTGS2, PTK2B, PTMA, PTPDC1, PTPN14, PTPN2, PTPRC, PTPRN2, PTPRS, PUSL1, PWP1, RAB11B, RAB11FIP1, RAB2A, RAB34, RAC2, RAD51, RAE1, RALY, RAN, RANBP1, RAP1GDS1, RAP2A, RAP2B, RASAL3, RBM8A, RCC2, REEP5, RGCC, RGS2

Column: 41467_2018_5853_MOESM4_ESM.xlsx-556_targets-Unnamed_9
Caption: were aligned, normalized, and analyzed with standard statistical methods. We found a total of **2**  Supplementary Data 1
Genes (45): RHEB, RHOA, RIPK1, RNF168, RNF207, ROCK1, RPA3, RPAP3, RPGR, RPL12, RPL13A, RPL19, RPL28, RPL4, RPL5, RPL7A, RPS11, RPS13, RPS24, RPS26, RPS6, RPS6KA1, RPS7, RPS8, RPSA, RRAD, RRM1, RSPRY1, S100A10, S100A6, S1PR1, SAE1, SAMD4B, SAMHD1, SAMM50, SCPEP1, SEPTIN9, SERPINB6, SERPINB8, SERTAD3, SFXN5, SHC1, SIK1, SIRT4, SLC16A2

Column: 41467_2018_5853_MOESM4_ESM.xlsx-556_targets-Unnamed_10
Caption: were aligned, normalized, and analyzed with standard statistical methods. We found a total of **2**  Supplementary Data 1
Genes (45): SLC25A5, SLC37A1, SLC3A2, SMAP2, SMCHD1, SNRNP25, SNRNP70, SNRPA, SNRPB, SNRPD3, SNRPF, SNRPG, SNRPN, SNW1, SNX20, SNX33, SORBS3, SORT1, SPATA13, SPINT2, SPRYD3, SPTAN1, SPTBN2, SRC, SREBF2, SRF, SRSF8, SSH3, SSRP1, STARD13, STAU1, STK38, STK39, STK4, STXBP1, SUMO1, SUMO3, SUPT5H, SUZ12, SYK, TACO1, TAF11, TAGLN2, TALDO1, TANC1

Column: 41467_2018_5853_MOESM4_ESM.xlsx-556_targets-Unnamed_11
Caption: were aligned, normalized, and analyzed with standard statistical methods. We found a total of **2**  Supplementary Data 1
Genes (45): SLC9D1, TANK, TBCB, TCHP, TCTN1, TECR, TFRC, THOC7, THOP1, TJP1, TKT, TLE3, TMEM128, TMEM205, TMEM25, TMOD3, TMPO, TMSB4X, TNFAIP3, TNFRSF1B, TNIP1, TOPBP1, TP53BP1, TPM3, TPM4, TRADD, TRIB2, TRIM38, TRIM69, TRIOBP, TUBB4A, TXLNB, TYMP, UBASH3B, UBE2N, UCP2, UFM1, UMPS, UNK, UPF1, UPF3B, VAV1, VCAN, VDAC3, VEGFA

Column: 41467_2018_5853_MOESM4_ESM.xlsx-556_targets-Unnamed_12
Caption: were aligned, normalized, and analyzed with standard statistical methods. We found a total of **2**  Supplementary Data 1
Genes (16): VRK1, WDR81, WEE1, WNK2, WNT10B, XPO1, XRCC5, YBX1, YES1, YIPF2, YKT6, YWHAZ, ZAP70, ZC3H12A, ZHX2, ZNF250

Column: 41467_2018_5853_MOESM4_ESM.xlsx-2_558_DEG-Unnamed_1
Caption: were aligned, normalized, and analyzed with standard statistical methods. We found a total of **2**  Supplementary Data 1
Genes (40): ACAA1, ACADS, ACADSB, ACADVL, ACBD4, ACER2, ACMSD, ACO1, ACSS2, ACTB, ACTR2, ACTR3, ACVR2B, ACYP2, ADA, ADAM11, ADAM12, ADAM19, ADAM21, ADAM8, ADAMTSL4, ADCK2, ADCY5, ADCY9, ADD3, ADGRA3, ADGRB2, ADGRB3, ADGRE5, ADK, AEBP1, AEN, AFF2, AGAP1, AGK, AGMAT, AGPAT4, AGPAT5, AHCY, AHCYL1

Column: 41467_2018_5853_MOESM4_ESM.xlsx-2_558_DEG-Unnamed_2
Caption: were aligned, normalized, and analyzed with standard statistical methods. We found a total of **2**  Supplementary Data 1
Genes (35): AHNAK, AHR, AIG1, AKAP12, AKAP17A, AKAP6, AKR1E2, ALDH6A1, ALDH7A1, ALKBH6, ALX4, AMER2, AMOTL1, AMPD1, AMZ2, ANAPC1, ANAPC10, ANAPC13, ANAPC16, ANGEL1, ANK1, ANKRD23, ANKRD24, ANKRD33B, ANKRD37, ANKRD9, ANKS6, ANO7, ANO8, ANPEP, AOAH, APBA1, APBA2, APH1B, APLP2

Column: 41467_2018_5853_MOESM4_ESM.xlsx-2_558_DEG-Unnamed_3
Caption: were aligned, normalized, and analyzed with standard statistical methods. We found a total of **2**  Supplementary Data 1
Genes (44): APOBEC3C, ARAP2, ARFGEF3, ARFIP2, ARHGAP15, ARHGAP23, ARHGAP30, ARHGAP45, ARHGDIB, ARHGEF12, ARHGEF19, ARHGEF33, ARHGEF40, ARHGEF6, ARID5A, ARL17B, ARL4C, ARL5A, ARL6IP6, ARMC2, ARMC9, ARMCX1, ARPC1A, ARPC1B, ARPC2, ARPC3, ARPC5, ARRB2, ARSA, ARX, ASPH, ASS1, ATAD2, ATAD5, ATF3, ATG4D, ATG5, ATL1, ATL3, ATP10B, ATP1B3, DCPH1, GET3, INTS13

Column: 41467_2018_5853_MOESM4_ESM.xlsx-2_558_DEG-Unnamed_4
Caption: were aligned, normalized, and analyzed with standard statistical methods. We found a total of **2**  Supplementary Data 1
Genes (41): ATP5F1B, ATP5PB, ATP5PD, ATP6V0E1, ATP8B1, ATPAF2, ATXN7L2, AURKAIP1, AXL, AZIN1, B3GALT4, B3GNT4, B3GNT5, B4GALT6, B4GAT1, BAG3, BAK1, BAZ1A, BCAM, BCAN, BCL2A1, BCL2L1, BCL7A, BCO2, BCR, BECN1, BEX2, BEX4, BICD1, BIRC5, BLK, BLVRA, BLVRB, BMF, BMI1, BMPER, BOLA1, BORA, BRCA1, BRCC3, SAMTOR

Column: 41467_2018_5853_MOESM4_ESM.xlsx-2_558_DEG-Unnamed_5
Caption: were aligned, normalized, and analyzed with standard statistical methods. We found a total of **2**  Supplementary Data 1
Genes (43): BRD3, BRD9, BRI3BP, BRIP1, BST2, BTBD1, BTBD2, BTBD3, BTG3, BTN3A1, BUB1, BZW1, BZW2, C11orf24, C12orf43, C15orf61, C16orf95, C18orf54, C1GALT1, C1orf122, C1orf198, C2CD2, C3, C3orf70, C4A, C4B, C4orf46, C5orf15, C6orf47, C6orf89, CLMB, CPLANE1, ERG28, IFTAP, MTRFR, MYG1, NOPCHAP1, REX1BD, RUSF1, SPMIP3, TMEM273, TOP6BL, VSIR

Column: 41467_2018_5853_MOESM4_ESM.xlsx-2_558_DEG-Unnamed_6
Caption: were aligned, normalized, and analyzed with standard statistical methods. We found a total of **2**  Supplementary Data 1
Genes (41): CABLES1, CABYR, CACNA2D3, CACYBP, CADM2, CADM4, CADPS2, CALD1, CALHM2, CALM1, CAMSAP2, CAPN15, CAPZA1, CAPZA2, CASK, CASKIN2, CASP1, CASP4, CBFA2T3, CBR4, CBX4, CBX7, CCDC137, CCDC14, CCDC149, CCDC18, CCDC183, CCM2, CCNA2, CCNB2, CCND1, CCND2, CCNG2, CCNL2, CHLSN, DNAI7, INTS15, SHOC1, STMP1, ZNG1A, ZNG1B

Column: 41467_2018_5853_MOESM4_ESM.xlsx-2_558_DEG-Unnamed_7
Caption: were aligned, normalized, and analyzed with standard statistical methods. We found a total of **2**  Supplementary Data 1
Genes (41): CCR5, CCT2, CCT5, CCT6A, CD151, CD300A, CD302, CD46, CD52, CD53, CD63, CD86, CD9, CD99, CDC25B, CDC42BPB, CDCA3, CDCA4, CDH13, CDK18, CDK5R1, CDK5RAP3, CDK6, CDKN1A, CEBPB, CEBPG, CECR2, CELSR1, CELSR2, CENPF, CENPO, CENPU, CEP170, CEP170B, CERCAM, CERS2, CERS6, CFAP54, CFL1, CFL2, CFP

Column: 41467_2018_5853_MOESM4_ESM.xlsx-2_558_DEG-Unnamed_8
Caption: were aligned, normalized, and analyzed with standard statistical methods. We found a total of **2**  Supplementary Data 1
Genes (37): CHAF1A, CHCHD2, CHMP2A, CHMP4C, CHPF2, CHPT1, CHRNA5, CHST14, CIRBP, CISD1, CISH, CKAP2, CKMT2, CKS2, CLC, CLDN20, CLDN3, CLEC12B, CLEC17A, CLEC2D, CLIC2, CLIP1, CLIP4, CLTCL1, CLVS1, CMTM4, CMTM6, CNGA1, CNKSR2, CNPPD1, CNTLN, CNTN1, COBL, COL14A1, COL9A2, COL9A3, COMMD10

Column: 41467_2018_5853_MOESM4_ESM.xlsx-2_558_DEG-Unnamed_9
Caption: were aligned, normalized, and analyzed with standard statistical methods. We found a total of **2**  Supplementary Data 1
Genes (29): COMMD9, COPZ2, CORO1A, COTL1, COX7B, CPAMD8, CPPED1, CPSF3, CPTP, CPXM1, CRACR2B, CRAT, CREBL2, CREBZF, CRIM1, CRISPLD2, CRK, CRTAP, CRY2, CRYBG3, CRYL1, CRYZ, CSF1R, CSGALNACT1, CSMD1, CSNK1E, CSNK1G3, CSRNP1, INTS11

Column: 41467_2018_5853_MOESM4_ESM.xlsx-2_558_DEG-Unnamed_11
Caption: were aligned, normalized, and analyzed with standard statistical methods. We found a total of **2**  Supplementary Data 1
Genes (42): CYB5R1, CYB5R2, CYP2S1, D2HGDH, DAAM1, DAB2IP, DAP, DAPK3, DBF4, DBI, DCK, DCLK1, DCLK2, DCLRE1C, DCP2, DCTN1, DDAH1, DDAH2, DDI2, DDIT4, DDX24, DDX3Y, DDX55, DECR1, DECR2, DEDD2, DENND4B, DEPTOR, DERA, DEXI, DGKG, DHRS4, DHRS7, DHX30, DIAPH1, DISC1, DIXDC1, DKK3, DLD, DLEC1, DLG5, DLGAP2

Column: 41467_2018_5853_MOESM4_ESM.xlsx-2_558_DEG-Unnamed_12
Caption: were aligned, normalized, and analyzed with standard statistical methods. We found a total of **2**  Supplementary Data 1
Genes (44): DLGAP4, DLGAP5, DLL4, DLX4, DMTN, DNAAF1, DNAJB1, DNAJB9, DNAJC11, DNAJC19, DNAJC4, DNAL1, DNMT1, DNMT3A, DNPH1, DOCK11, DOCK6, DOCK8, DOK2, DOT1L, DPEP1, DPH2, DPH7, DPP7, DPYSL2, DQX1, DTX3, DTYMK, DUS1L, DUS3L, DUSP1, DUSP11, DUSP2, DUSP22, DUSP5, DUSP8, DUT, DVL1, DVL3, DXO, DYNC1LI1, E2F2, EBPL, ECHDC1

Column: 41467_2018_5853_MOESM4_ESM.xlsx-2_558_DEG-Unnamed_13
Caption: were aligned, normalized, and analyzed with standard statistical methods. We found a total of **2**  Supplementary Data 1
Genes (31): CPHXL2, ECHDC2, EED, EEF1D, EFNA1, EGLN1, EGR1, EGR3, EHD1, EIF1, EIF1AY, EIF2AK4, EIF3H, EIF4E2, EIF4G2, EIF6, ELAC1, ELANE, ELFN2, ELL, ELMOD3, ELOVL5, EMD, ENOSF1, ENTPD1, ENY2, EPB41L1, EPCAM, EPHA6, EPOR, ERC2

Column: 41467_2018_5853_MOESM4_ESM.xlsx-2_558_DEG-Unnamed_14
Caption: were aligned, normalized, and analyzed with standard statistical methods. We found a total of **2**  Supplementary Data 1
Genes (40): CIBAR2, CYRIB, ERO1B, ERVH48-1, ESRP1, ESRRG, ETS1, ETV5, ETV6, EVA1C, EVI5L, EXD2, EXOC6, EXOG, EXOSC8, EXOSC9, EXPH5, FAAH2, FADS1, FAM114A1, FAM117A, FAM13A, FAM149A, FAM171B, FAM174B, FAM186B, FAM234B, FAM8A1, FHIP1A, FHIP1B, FHIP2B, GASK1B, HYCC1, MIMS2, MINDY1, PHETA2, PRXL2A, RIPOR2, RTL8B, RTL8C

Column: 41467_2018_5853_MOESM4_ESM.xlsx-2_558_DEG-Unnamed_15
Caption: were aligned, normalized, and analyzed with standard statistical methods. We found a total of **2**  Supplementary Data 1
Genes (40): FANCD2, FANCI, FBP1, FBXL15, FBXL16, FBXO11, FBXO25, FBXO32, FBXO41, FBXW7, FCGRT, FCRL1, FECH, FEN1, FGD4, FGF16, FGFRL1, FGR, FHL2, FIBP, FICD, FKBP1A, FKBP2, FKBP3, FKBP4, FKBP5, FKBPL, FLNA, FLYWCH1, FMN1, FMNL1, FMOD, FN3K, FNBP1L, FOS, FOXI1, FOXN2, FOXO3, FOXP2, FREM3

Column: 41467_2018_5853_MOESM4_ESM.xlsx-2_558_DEG-Unnamed_16
Caption: were aligned, normalized, and analyzed with standard statistical methods. We found a total of **2**  Supplementary Data 1
Genes (38): FRMD6, FRY, FTSJ3, FUCA1, FUCA2, FUT1, FUT6, FYTTD1, FZD6, FZR1, G6PD, GABARAPL1, GADD45B, GALC, GALNS, GALNT1, GALNT15, GALNT3, GAPDH, GARNL3, GAS6, GATB, GBP1, GBP4, GCLM, GDI2, GEMIN6, GGCT, GGT7, GIT1, GLI3, GLIPR2, GLO1, GLRX5, GLS2, GM2A, GMFB, NOP53

Column: 41467_2018_5853_MOESM4_ESM.xlsx-2_558_DEG-Unnamed_17
Caption: were aligned, normalized, and analyzed with standard statistical methods. We found a total of **2**  Supplementary Data 1
Genes (40): GMFG, GMIP, GNAL, GNB4, GNG2, GNG7, GNL1, GNPNAT1, GOLGA8S, GPD1L, GPI, GPNMB, GPR108, GPR18, GPR183, GPR63, GPRASP1, GPX2, GRAMD1C, GRB7, GREB1, GREM1, GRID2IP, GRIK4, GRINA, GRIP1, GRIP2, GSE1, GSTM2, GSTO2, GSTP1, GTF3C6, GTPBP8, GTSE1, GUF1, H1-10, H3-3A, H3-3B, HASPIN, MACROH2A1

Column: 41467_2018_5853_MOESM4_ESM.xlsx-2_558_DEG-Unnamed_18
Caption: were aligned, normalized, and analyzed with standard statistical methods. We found a total of **2**  Supplementary Data 1
Genes (39): H1-2, H1-4, H1-5, H2AC21, H3C2, HAGH, HAGHL, HAT1, HAUS1, HAUS6, HAUS8, HAX1, HCK, HDDC2, HDGF, HEATR3, HEBP1, HELZ2, HEMK1, HERC5, HEXA, HEY2, HEYL, HIBCH, HIC1, HIF1A, HIGD1A, HILPDA, HK1, HK2, HLA-DOA, HLA-DOB, HLA-DPA1, HLA-DPB1, HLA-DQB1, HLA-DRA, HLA-DRB1, HLCS, HMBS

Column: 41467_2018_5853_MOESM4_ESM.xlsx-2_558_DEG-Unnamed_19
Caption: were aligned, normalized, and analyzed with standard statistical methods. We found a total of **2**  Supplementary Data 1
Genes (28): HMCES, HMGA1, HMGB2, HMGB3, HNRNPA2B1, HNRNPA3, HOMER3, HOOK2, HS2ST1, HSD17B8, HSDL2, HSH2D, HSP90AA1, HSPA14, HSPB1, IAH1, ICA1L, ICAM1, ICMT, IDUA, IER2, IER5, IFITM3, IFT22, IFT27, IFT80, IGF1R, JPT1

Column: 41467_2018_5853_MOESM4_ESM.xlsx-2_558_DEG-Unnamed_22
Caption: were aligned, normalized, and analyzed with standard statistical methods. We found a total of **2**  Supplementary Data 1
Genes (43): IMMP1L, INO80C, INPPL1, INSR, INTS7, IQGAP1, IQGAP2, IQSEC2, IRAK1, IRF2BP2, IRS2, ISCU, ISY1, ITGA6, ITGA8, ITGAL, ITGB1, ITGB1BP1, ITGB1BP2, ITGB2, ITGB3BP, ITGB4, ITGB7, ITM2B, ITPA, ITPK1, ITPR1, ITPR3, ITPRIP, ITSN1, JAG1, JARID2, JMJD4, JRK, JSRP1, JTB, JUN, JUNB, JUND, KATNB1, KBTBD2, KCNAB2, KCNC4

Column: 41467_2018_5853_MOESM4_ESM.xlsx-2_558_DEG-Unnamed_23
Caption: were aligned, normalized, and analyzed with standard statistical methods. We found a total of **2**  Supplementary Data 1
Genes (40): DELE1, ELAPOR2, IQCN, KCNE3, KCNH2, KCNK10, KCNMA1, KCNN4, KCNQ1, KCTD12, KCTD14, KDM4A, KDM5D, KDSR, KIAA0319L, KIAA0930, KIAA1191, KIAA1217, KIAA1549, KIAA1614, KIF1C, KIF20B, KIF21A, KIF21B, KIT, KLF12, KLF15, KLF2, KLF6, KLF9, KLHDC1, KLHDC2, KLHDC3, KLHDC7B, KLHL36, KLHL6, KMT5B, KPNA3, KRR1, NEXMIF

Column: 41467_2018_5853_MOESM4_ESM.xlsx-2_558_DEG-Unnamed_24
Caption: were aligned, normalized, and analyzed with standard statistical methods. We found a total of **2**  Supplementary Data 1
Genes (31): C20orf204, CCDC200, KYNU, LAIR1, LAMA5, LAMP1, LAMP3, LANCL3, LAPTM4A, LAPTM4B, LARP7, LASP1NB, LATS2, LBR, LCN2, LCP1, LCP2, LCT, LDHA, LDLRAD2, LEKR1, LGALSL, LGR6, LILRA1, LIMD2, LIME1, LIMK1, LIN7B, LOC107984876, RTL6, SMIM26

Column: 41467_2018_5853_MOESM4_ESM.xlsx-2_558_DEG-Unnamed_25
Caption: were aligned, normalized, and analyzed with standard statistical methods. We found a total of **2**  Supplementary Data 1
Genes (37): IRAG2, LLGL2, LMBRD1, LMF1, LMNA, LMNB1, LMO2, LMO4, LMOD2, LPCAT3, LPIN3, LRFN3, LRGUK, LRP12, LRP5, LRRC14, LRRC18, LRRC20, LRRC28, LRRK1, LRRN1, LRRTM2, LSM14A, LSP1, LSR, LSS, LTBP1, LTBP3, LTBP4, LTBR, LY6E, LYAR, LYNX1, LYPD6B, MAD1L1, MAD2L1, MAGEF1

Column: 41467_2018_5853_MOESM4_ESM.xlsx-2_558_DEG-Unnamed_26
Caption: were aligned, normalized, and analyzed with standard statistical methods. We found a total of **2**  Supplementary Data 1
Genes (41): MAGOHB, MAML2, MAN1C1, MAP1LC3B, MAP3K13, MAP3K8, MAP4K4, MAP7, MAP7D3, MAPK13, MARCHF8, MARCKS, MARCKSL1, MARVELD2, MATN2, MBD2, MC5R, MCF2L, MCFD2, MCM2, MCM3, MCM4, MCM5, MCRS1, MDFIC, MDK, MEF2D, MEI1, MEIS1, MEPCE, MERTK, METAP2, METRN, METTL22, METTL5, MFNG, MFSD2A, MGAT1, MGAT3, MGME1, MGST3

Column: 41467_2018_5853_MOESM4_ESM.xlsx-2_558_DEG-Unnamed_27
Caption: were aligned, normalized, and analyzed with standard statistical methods. We found a total of **2**  Supplementary Data 1
Genes (42): MICB, MICU2, MID2, MKI67, MKNK1, MKX, MLLT11, MLLT3, MMS22L, MOB1A, MOB3C, MOSPD3, MOXD1, MPHOSPH6, MPO, MPPED2, MPZL1, MRM2, MROH1, MRPL1, MRPL10, MRPL13, MRPL22, MRPL24, MRPL27, MRPL30, MRPL37, MRPL47, MRPL48, MRPL58, MRPS2, MRPS27, MRPS35, MRPS7, MS4A4A, MSANTD2, MSANTD3, MSH5, MSN, MT-CO1, MT-CO2, MT-CO3

Column: 41467_2018_5853_MOESM4_ESM.xlsx-2_558_DEG-Unnamed_28
Caption: were aligned, normalized, and analyzed with standard statistical methods. We found a total of **2**  Supplementary Data 1
Genes (29): MT-CYB, MT-ND4, MTCH2, MTF2, MTHFD1, MTHFD2L, MTMR11, MTMR9, MTPN, MTUS1, MVK, MYBL2, MYD88, MYEOV, MYH9, MYLIP, MYO1C, MYO1F, MYO1G, MYO5C, MYO6, MYOM2, MYOT, MYPOP, MYRF, MZT2A, N4BP1, NAALADL1, NACA

Column: 41467_2018_5853_MOESM4_ESM.xlsx-2_558_DEG-Unnamed_29
Caption: were aligned, normalized, and analyzed with standard statistical methods. We found a total of **2**  Supplementary Data 1
Genes (43): CIAO3, NAE1, NAGK, NAMPT, NASP, NAT1, NAV2, NAXE, NCAPD2, NCF1, NCF4, NCKAP1, NCOA1, NCOA3, NCOA7, NCR3LG1, NDC1, NDFIP1, NDRG3, NDUFA3, NDUFA7, NDUFA9, NDUFAF6, NDUFB1, NDUFB3, NDUFB8, NEDD1, NEDD4L, NEDD9, NEIL1, NEK6, NEU1, NFE2L1, NFE2L2, NFIA, NFKBIA, NHLRC3, NHP2, NIPSNAP3A, NLRC3, NLRP14, NME3, NUCLEOLIN

Column: 41467_2018_5853_MOESM4_ESM.xlsx-2_558_DEG-Unnamed_30
Caption: were aligned, normalized, and analyzed with standard statistical methods. We found a total of **2**  Supplementary Data 1
Genes (42): CIMAP1B, NME4, NMI, NMT2, NOL3, NOM1, NOP10, NOP14, NOP16, NOP56, NPC2, NPIPB11, NPLOC4, NPM1, NR1D1, NR1H2, NR2F6, NR3C1, NR4A1, NR4A2, NRCAM, NRG3, NRM, NRXN1, NSMCE3, NT5C, NT5C2, NT5C3A, NUDT22, NUP133, NUP88, NUP93, NXPE4, NXT1, OAS1, OAZ3, OBSCN, OCEL1, OCIAD1, OCIAD2, OGFRL1, OLA1

Column: 41467_2018_5853_MOESM4_ESM.xlsx-2_558_DEG-Unnamed_31
Caption: were aligned, normalized, and analyzed with standard statistical methods. We found a total of **2**  Supplementary Data 1
Genes (39): OPN1SW, ORMDL3, OSBPL1A, OSBPL3, OSTF1, OTUB2, OTUD1, OXCT1, P2RX1, P2RX4, P2RY13, P2RY6, P3H3, P4HA1, PABPC1, PABPC3, PAFAH1B3, PAG1, PAIP2B, PAM, PANK2, PANX2, PAPOLA, PARD3, PARD3B, PARM1, PARP11, PCBD1, PCBP4, PCDHGA10, PCDHGA2, PCDHGA4, PCDHGA5, PCDHGA6, PCDHGB2, PCDHGB3, PCDHGB7, PCDHGC3, PCGF5

Column: 41467_2018_5853_MOESM4_ESM.xlsx-2_558_DEG-Unnamed_32
Caption: were aligned, normalized, and analyzed with standard statistical methods. We found a total of **2**  Supplementary Data 1
Genes (44): PCLO, PCMTD1, PCOLCE2, PCP4L1, PCYOX1, PDCD2, PDCD5, PDCL3, PDE4A, PDE4DIP, PDE6A, PDE6B, PDGFC, PDLIM1, PDP1, PDXK, PDZK1, PEA15, PER1, PER3, PERM1, PEX3, PEX7, PFDN1, PFDN4, PFKP, PFN1, PFN2, PGAM1, PGGHG, PGLS, PGM2, PGM5, PGRMC2, PGS1, PHEX, PHF1, PHF21A, PHF5A, PHIP, PHLDA1, PHTF2, PIAS4, PICK1

Column: 41467_2018_5853_MOESM4_ESM.xlsx-2_558_DEG-Unnamed_33
Caption: were aligned, normalized, and analyzed with standard statistical methods. We found a total of **2**  Supplementary Data 1
Genes (43): PIGM, PIGP, PIGU, PIK3CD, PIK3R5, PINK1, PIP5KL1, PITPNA, PKIG, PKM, PLA2G12A, PLA2G2D, PLBD2, PLD3, PLEKHG4B, PLEKHH3, PLN, PLPP3, PLPPR3, PLSCR1, PLTP, PLXNA1, PMEPA1, PNMA6A, PNOC, PNP, PNRC2, POC5, POLE4, POLH, POLQ, POLR2G, POLR3E, POLR3K, POMT2, POP1, POU6F1, PPARGC1A, PPFIA1, PPFIA3, PPIA, PPIE, PPM1E

Column: 41467_2018_5853_MOESM4_ESM.xlsx-2_558_DEG-Unnamed_34
Caption: were aligned, normalized, and analyzed with standard statistical methods. We found a total of **2**  Supplementary Data 1
Genes (40): PPP1R11, PPP1R15A, PPP1R15B, PPP1R1B, PPP1R26, PPP2R1B, PPP2R5A, PRCC, PRCD, PRCP, PRDM5, PRELID2, PREX1, PRIM1, PRKACB, PRKCA, PRKCB, PRKCD, PRKD1, PRKX, PRNP, PROX2, PRPF38A, PRR11, PRR29, PRSS12, PRSS16, PRTN3, PRUNE1, PSMA1, PSMA2, PSMA4, PSMB8, PSMD4, PSPH, PTBP2, PTDSS2, PTEN, PTGES3L, SLC66A3

Column: 41467_2018_5853_MOESM4_ESM.xlsx-2_558_DEG-Unnamed_35
Caption: were aligned, normalized, and analyzed with standard statistical methods. We found a total of **2**  Supplementary Data 1
Genes (43): PTGS2, PTK2B, PTMA, PTOV1, PTPDC1, PTPN14, PTPN2, PTPN23, PTPRC, PTPRF, PTPRN2, PTPRS, PTRHD1, PTTG1IP, PUS10, PUSL1, PWP1, PYCARD, PYCR2, PYCR3, PYGB, QPCT, QPRT, RAB11B, RAB11FIP1, RAB11FIP5, RAB25, RAB26, RAB28, RAB29, RAB2A, RAB30, RAB34, RAB37, RAB3B, RAB3GAP1, RAB40B, RAB9A, RAC2, RACGAP1, RAD18, RAD51, RAE1

Column: 41467_2018_5853_MOESM4_ESM.xlsx-2_558_DEG-Unnamed_36
Caption: were aligned, normalized, and analyzed with standard statistical methods. We found a total of **2**  Supplementary Data 1
Genes (43): COP1, PLAAT4, RALGDS, RALGPS1, RALY, RAMP2, RAN, RANBP1, RANBP17, RANBP3, RAP1GDS1, RAP2A, RAP2B, RAPGEF3, RASAL3, RASD1, RASGRF1, RASGRP1, RASGRP2, RASSF8, RBBP8, RBFOX2, RBM15, RBM8A, RBSN, RCC2, RCSD1, RDH13, RECK, RECQL, RECQL4, REEP5, REPIN1, RET, RFC3, RFNG, RFTN1, RFX5, RGCC, RGL3, RGPD3, RGS1, RGS14

Column: 41467_2018_5853_MOESM4_ESM.xlsx-2_558_DEG-Unnamed_37
Caption: were aligned, normalized, and analyzed with standard statistical methods. We found a total of **2**  Supplementary Data 1
Genes (26): RGS2, RHBDD1, RHBDD2, RHBDF2, RHD, RHEB, RHOA, RHOB, RHOG, RHOQ, RIMKLA, RIPK1, RMDN1, RMND5A, RNASE6, RNASEH1, RNF11, RNF168, RNF170, RNF207, RNF213, RNF216, RNLS, ROCK1, ROR2, RORB
